Source: Rummagene, which extracts columns of genes from supplementary tables. Genes are given as human symbols even where the study used another organism, and not in the table's order.

Genes (14): NEIL3, LIG3, PARG, LIG1, BRCA2, NEIL1, MRE11, ACTB, BRCA1, RAD50, GAPDH, RFC3, POLD4, UNG
Column: 10020_2025_1400_MOESM1_ESM.docx-1-Gene_name

Genes (43): MUS81, POLD4, MSH2, PALB2, POLG2, NBN, POLD2, PARG, LIG3, MRE11, XRCC2, HMGB1, RAD51D, POLD3, POLE3, NEIL1, RAD54L, XRCC1, LIG1, RFC5, NEIL3, MLH3, POLE2, MUTYH, RFC4, RFC1, UNG, MSH6, EME1, RAD52, BLM, BRCA1, BRCA2, RFC3, RFC2, BRIP1, MSH3, ATM, EXO1, RAD50, BRCC3, TOPBP1, BARD1
Column: 10020_2025_1400_MOESM1_ESM.docx-2-Gene

Genes (37): RFC5, EXO1, UNG, POLE2, BRCC3, NBN, NEIL3, BRIP1, TOPBP1, LIG1, BRCA2, RAD51D, RAD54L, POLD2, MSH6, BRCA1, PALB2, MRE11, RAD52, RFC2, RFC1, MSH2, BARD1, HMGB1, POLE3, POLG2, LIG3, RFC3, XRCC1, PARG, RFC4, NEIL1, EME1, XRCC2, RAD50, POLD4, BLM
Column: 10020_2025_1400_MOESM1_ESM.docx-3-Gene

Genes (12): NEIL1, MRE11, BRCA1, RFC3, UNG, LIG1, NEIL3, LIG3, BRCA2, PARG, POLD4, RAD50
Column: 10020_2025_1400_MOESM1_ESM.docx-4-Gene; 10020_2025_1400_MOESM1_ESM.docx-5-Gene; 10020_2025_1400_MOESM1_ESM.docx-6-Gene

Genes (18): NEIL1, LIG1, POLE3, RFC1, RAD50, MUS81, LIG3, TOPBP1, PARG, RFC5, MUTYH, HMGB1, MSH3, POLD2, MSH6, RAD52, RFC4, NBN
Column: 10020_2025_1400_MOESM1_ESM.docx-7-Gene

Paper: PMC12751573
